Paper: PMC12706022
Gene lists read by software from the paper's tables and supplementary files (Rummagene). Names were converted to human gene symbols, whatever the organism studied; row order is not kept.

Column: 42003_2025_9194_MOESM3_ESM.xlsx-22-Unnamed_15
Genes (42): ASIP, SLC24A4, PAH, HERC2, G6PD, TYRP1, SLC12A6, MC1R, IL1A, WNT10A, UBE2I, IL13, BNC2, SLC24A5, HBB, TAS2R38, APBA2, THADA, MCM6, THBD, GRM5, ABCC11, OCA2, EDAR, SLC14A1, MAOA, F11, TUBB3, KITLG, FGFR1, GALT, LCT, TYR, TPCN2, IRF4, TAS2R46, SLC45A2, PIGU, ABO, CD79B, SMOC2, TCHHL1
